Paper: PMC5617474
Source: Rummagene, which extracts columns of genes from supplementary tables. Genes are given as human symbols even where the study used another organism, and not in the table's order.

Column: oncotarget-08-61917-s003.xlsx-Sheet1-Supplementary_Table_2_Comparison_of_methylated_genes_in_FB-high_FB-low_neg_methylation-low_and_FB-low_neg_methylation-high_groups
Caption: genes are significantly codified genes related to the catalytic activity (P=0.039: Figure 5 and **Supplementary Table 2**)
Genes (330): TGFBR3, NFXL1, CHD6, VPS26C, NAA30, DENND2C, CDK1, SETBP1, TRAPPC6B, RFXAP, ZC3H8, ENKUR, DCHS1, PPA1, TRIO, ZMPSTE24, CLEC16A, PI4K2A, TMEM39B, CYFIP2, CENPW, NDUFB4, ARL6IP1, SOX12, DAG1, CEBPZ, PTS, RPL26, YWHAZ, MAT2B, CYP51A1, RRAGC, NDUFAF4, ANXA2R, NUMBL, TCTN3, NCOA4, UBE2K, DNAJC21, REX1BD, SLC16A1, TBC1D4, CRCP, BUD31, HMGN3, HSPA2, ZNF639, FBXO3, UBE2D1, SMIM14, ZNF282, VAMP5, RHOT2, EPC2, RUSC2, VRK3, DZIP3, SKP1, ACTG1, BIRC6, GALNT11, RAB11FIP1, HSD17B8, PPIH, MTMR14, CPT1A, ERH, MICAL2, TYW1B, ZNF33B, ARRB2, BLTP3A, DHX33, ZNF419, TCIRG1, DPH2, CNOT10, DENND5A, SEC16A, COQ2, KCTD5, CFAP263, PEX3, RPS10, RPP21, KLHL11, TUBB, RNF214, TMEM65, ZC3H10, AAAS, AGBL3, LPXN, ARL2BP, KPNA2, RMI2, TEX2, HGSNAT, EIF4B, ADNP, SLC25A44, ATP5PF, ATOSA, NUDT21, RPS24, ZFP1, ZDHHC13, ERCC3, HYOU1, COQ3, DYNLRB1, KIF3A, BLCAP, RSBN1L, H4C8, USP1, APBA1, VASP, TXNDC11, ADAMTS17, MED9, GPR108, TCF7, ZNF440, TRIM41, MXD1, FAM149B1, TFPT, H1-10, ELOC, TMCO6, SCPEP1, ATXN1L, STAT3, SRP19, SIAH1, TERF2, TMEM214, MCM8, PWWP2B, UPF3A, DMXL1, TPCN1, MCU, UBE3D, ZNF354A, SNX13, CD58, ZNF200, CCDC9, HES7, CCDC102B, TYK2, YME1L1, ZBTB11, ZNF776, GSDMD, CLK2, ECH1, LBX2, USP4, TMEM134, CLHC1, RBM7, CDKL3, TNFRSF10B, PPIL4, MAP3K14, TMEM230, KCNK5, GABARAPL2, CCDC138, TMEM14C, MRPL30, SLC17A9, LSM1, CCAR2, SERTAD2, DGCR2, FXYD5, NVL, TTLL1, SETD4, SEC14L1, MSTO1, LRR1, BLOC1S2, STAT1, GSTO2, PPP1R15A, GAB2, FAM234A, H3C1, PAF1, OSCP1, DEPDC7, CDH24, KDM4A, PAFAH2, UNG, RPS6KA2, DUSP23, FRMD6, PDCD6IP, PRTN3, IFT122, NDUFB7, API5, CDK4, SLC39A8, TAS1R1, FKBP10, MAN2B2, GYG1, SH2B1, ME3, THUMPD1, C6orf52, CALU, XPOT, C2CD5, SPRING1, PCYT1A, ZNF672, BMP8B, SERINC1, ABCB9, COX19, JMJD6, NEIL2, CLTCL1, IVNS1ABP, FADS1, DNAJB1, KBTBD6, FBXL15, ATP6V1F, LATS2, PARP11, BLOC1S6, PGBD2, EIF2AK4, TBC1D10A, PGAP2, MTG1, AGFG2, USB1, TIPARP, RBCK1, CCDC167, EXOC1, ABCC4, TMEM126B, SMCO4, ALDH4A1, PRPF6, NDUFA3, RRM2B, ZC3H14, BAD, GABARAP, ZDHHC23, BBIP1, GSTM4, DCLRE1C, ETV5, FKBP2, SREBF1, GPATCH1, LRATD2, CMBL, SLC35A3, KANSL3, RPAP3, LENG8, ACCS, MRPL16, SIN3A, IFT38, PLK4, AHR, MRPL41, EXOC7, ABCF2, SLC26A11, OTULINL, KLHL32, MIF, PAQR3, SNAP29, ERCC1, SUPT6H, SCIN, AHDC1, TUBGCP5, CCS, NQO2, POMGNT2, TRAPPC10, SLC61A1, RDH14, NTAQ1, OCIAD1, STARD3, UNC13B, WASF2, SLC25A28, RNASET2, CASP8AP2, CENPV, ERCC2, ZC3H4, ULK2, INPP5A, OMA1, SDHC, ZNF846, TMEM243, SUCLG1, ZNF394, MKRN2, TEDC2, SEMA7A, NBR1, POR, GRB2, RAD54B, METTL6, ZBTB22, DXO

Column: oncotarget-08-61917-s003.xlsx-Sheet1-Unnamed_1
Caption: genes are significantly codified genes related to the catalytic activity (P=0.039: Figure 5 and **Supplementary Table 2**)
Genes (203): CAST, LRP12, FLI1, MTMR3, ZNF502, DCAF4, ZNF287, ATP5MC2, NUP160, CEP85, INTS1, APBB1, BCL11A, RNF141, PSTPIP2, ANKLE1, ZNF696, GGA1, CTBS, OPRL1, B3GAT2, ZNF615, INAVA, CELF6, MLLT10, ZFP36L1, SMIM3, IRF4, ATP2A1, PGCKA1, FGR, CHCHD5, BAHCC1, LAPTM4B, IRF5, ZNF790, PPP3CC, ARSG, HBEGF, VPS37C, CMPK2, VPS37B, MICA, SHLD2, GSTM3, TIPIN, PNPLA6, ZNF530, CCDC184, HPCAL4, RHOB, LIMD2, HELZ, CCDC169, SETD5, DNAJC3, TTLL11, ZNF829, PDIK1L, ZNF528, MSH6, GLB1L3, SPEF2, ZFP37, ATXN3, NEGR1, PLPPR3, FYCO1, NFIX, EIF4G1, RPL8, SURF1, PLPPR2, ZNF518B, CIMAP3, POMT2, MAPDA, GSTP1, CD247, FADS2, IL12RB2, GNB4, SH3BGR, CEP41, AGO1, LRRN1, SKAP1, EFCAB12, PTPN13, PFKFB4, ZNF256, TADA1, USP44, SLC29A2, HDGFL3, RBM33, KDM3A, C7orf57, CALHM6, TMEM101, EPHX4, TMEM237, KCNQ5, C3orf52, GRIN1, CAND2, ZEB1, PLD1, XKR9, CRY1, ZNF445, P2RY1, ST3GAL6, ZNF74, CEP15, ADO, ZPR1, SLC6A6, HLA-A, NGLY1, TTYH3, CPNE8, CHD5, PRDX6, HSDL1, MYADM, EMB, CASP7, POLL, ZNF677, NIPA1, QPCT, HEATR4, KLC2, LIPG, IQSEC1, TRIM45, SPDYA, POM121L2, ACTN3, RFESD, SRF, CCNI, ABTB3, DCP1B, TTC22, ZNF582, SLC25A23, HNRNPK, ABRAXAS1, ZNF771, FHIT, CES4A, ZNF43, NKPD1, OAT, DIXDC1, HCN3, DDX46, FNDC3B, ZSCAN18, HDHD5, CDK2AP1, PER2, NR6A1, RRBP1, DGCR6, CACNA2D2, C1orf198, SNX32, ZNF671, DRD3, GORASP2, MLF1, PRDM5, PPM1M, ESRP2, SPART, PHAF1, SCD, IRX5, PPP1R2, HTATIP2, VSIG10L, ZNF345, RGS9BP, PEX10, EFNB2, ZCCHC24, HSPE1, CELF2, AKR1B1, LITAF, NCOR1, UCHL3, PRELID2, SUCLA2, ZFP28, RPL9, CYP4F22, SPRY2, RIOK3, ZNF703

Column: oncotarget-08-61917-s003.xlsx-Sheet1-Unnamed_2
Caption: genes are significantly codified genes related to the catalytic activity (P=0.039: Figure 5 and **Supplementary Table 2**)
Genes (77): DGAT1, FABP5, NR1D1, UTP3, SPTBN4, WHR1, CARMIL2, WIPI2, SATB2, ILRUN, SYCE2, BCAP29, MYCBPAP, PFDN4, PPHLN1, NUDCD1, SMIM11, TK2, RAB1B, SEH1L, PRDM8, DDIT4, RILP, CD38, SOCS5, PRPF31, EIF1, KIAA0319, POLE2, SPON2, CLGN, DDIT3, MYOZ3, EMILIN2, DPP8, TMEM9, ZNF583, MSH2, CDC20, COIL, RCSD1, METRNL, PGGT1B, MIER1, ARID3B, LPCAT3, ACP5, NICN1, ZFHX3, CMTM3, YWHAE, SMARCAL1, AURKAIP1, PRKAR1B, XTBD1, KIFC1, H4C6, ONECUT1, NFATC2, PIGU, UNC5CL, TMEM63C, PIEZO1, USP36, CCDC87, CDC25B, WASHC2C, MEN1, ADIRF, MAP4K2, RAC1, AKAP10, HLA-B, ALDH5A1, EML6, SFSWAP, MYCBP

Column: oncotarget-08-61917-s003.xlsx-Sheet1-Unnamed_3
Caption: genes are significantly codified genes related to the catalytic activity (P=0.039: Figure 5 and **Supplementary Table 2**)
Genes (878): SNX25, BIK, MTHFD2, AFAP1, CFAP251, HLCS, MYO15B, CACNA1C, TMC4, GCC1, KCNAB2, ADHFE1, SSH3, HLA-F, KRTCAP3, TFB1M, TRAPPC5, PTMS, ISG15, PLCL2, HMGN1, UQCRC1, ATN1, MAD1L1, INTS15, RPS16, ZNF148, PDE4C, DEDD2, STOM, MAL, PODXL2, ZNF670, PEX6, POC5, DAXX, FZD8, SPRED3, ITPKA, CPD, AKAP8, TPI1, HLA-C, SLC5A5, ZNF575, COG1, CHEK2, FTL, NOLC1, HM13, SMAD3, FBXL18, ATP5F1D, RPL10A, OGG1, PDZD8, ATPSCKMT, EXOC3, TM7SF2, RBFA, RNF126, JMJD8, LRP3, LMTK3, TRABD, YIPF2, ANKRD23, DNAJA4, CENPB, RUNX2, NOP53, RACK1, POFUT2, KCNA3, ZNF597, FAAP20, H3C3, SLCO5A1, DFFA, FUOM, KIF22, ZC3HAV1L, HACE1, TMEM268, ACAT2, CKS2, PIK3CD, PLEC, ITPKB, RCN1, PHF11, SLC16A3, DCPS, BRCA1, DEXI, HPDL, DDAH2, WDR6, HRH2, IGFBP4, NHLRC1, XPNPEP1, CDK10, PIP5K1A, ANP32A, PLEKHG4, FUZ, PRKCZ, MATCAP1, MTURN, MKRN1, GNG4, CCDC59, PTGR3, H2AC6, PTGES2, RUNX1, ZNF529, RPS6KA1, ABCA1, NOP14, RARA, RHEB, CCDC148, TBC1D10C, GEMIN7, RASSF2, VTI1B, UTP25, ATP6V1H, RCAN3, SARM1, MPPE1, LTB4R2, KLHL24, TRIM65, TAF3, SLC29A4, STIMATE, HSD11B1L, GABARAPL1, PCMT1, TRIM59, ACER2, RINL, ECHDC2, KIAA2013, GMPPA, BSN, PLSCR2, SLC39A4, DNM1, EZR, DDX25, HRAS, RHBDD2, MLX, GNAS, POU6F1, CNOT6, MRPS24, SH3PXD2A, EPSTI1, SRRM2, C11orf91, ZNF322, RPL37, ATP6V0C, TMEM102, TSTD1, ALS2CL, PFKFB3, CD81, GLIPR1L2, PLD6, TUBE1, PHPT1, NECAB3, ZNF296, FAM91A1, PTPRN2, HAND1, RNPS1, COLGALT2, IRAK1BP1, LRRC61, B3GNT7, RHOF, LDLRAD2, LOC391322, LINGO3, CDK20, TSPYL5, CCDC14, TFAP2E, NAPRT, ARL13B, S100A10, ZNF492, ARHGEF19, BTBD7, CARD9, G3BP1, MAP3K6, L3MBTL1, GMCL1, ZNF319, LIAT1, KLF1, TRANK1, FOXP4, DUSP22, ZDHHC16, SMC1B, AP5M1, ANO8, ZNF717, GRIN2D, MT2A, CYB5R5, DUS1L, GNAT1, SEMA6C, ENSA, FZD7, RPS15, SHKBP1, CISD1, GLI4, ZNF281, BRME1, NAXE, MEAK7, TTLL7, RPS25, HNRNPF, MST1R, H3-3B, ZFAND4, WDR47, GLRX2, REPIN1, CMC1, ZNHIT2, ZNF610, AKAP9, LPIN1, PEX7, MRGBP, DIDO1, ID2, PTBP1, PIGT, IGF1R, FOXRED2, PIK3R2, PRSS36, EI24, DGAT2, ARL4C, POP4, CCNJ, CS, ARMH1, LYPLA1, TRIM4, PTMA, ATXN1, ZNF808, IFFO1, NOB1, SESN3, CEP112, TYMP, SCARB1, RCCD1, OSTC, AIDA, LPAR2, GTPBP3, DCBLD1, PRKCQ, KCNS1, EGR2, UNKL, PSME3, PHRF1, SKI, PARL, TAF10, BOLA1, SLC25A15, SHISAL2A, WNT3A, ARHGEF26, ALDOA, IKZF1, PHIP, SLC2A11, CHMP1A, NUP58, FRMD8, TNK1, GRK2, ISL2, NFYC, CRELD2, MOCOS, ADM5, NHSL3, NR1I2, HFE, GPX1, SNRPA1, VPS54, FLCN, SNED1, ZNF418, PPP4R2, EIF2S1, COX14, UHRF1, YWHAQ, FGFRL1, GATA3, MNMIP1, FOXK1, COL1A1, ARRDC2, RPE, RIC8B, RRP1B, STMN3, SLC75A1, SEPHS2, SFT2D2, WDR81, UBE2L6, TRAK2, CDK2AP2, IGF2BP1, NFATC1, CTU1, NCOR2, ADORA3, GOLM2, PLOD3, NCAPH2, E2F5, LRPAP1, BSG, GPR160, POLR2I, ARPC2, DUSP2, SLC19A2, SRSF8, IL4I1, ACP1, HAUS6, ZNF611, MOCS3, DDA1, ZNF329, MEST, ZFYVE28, RAC3, CYB5D2, EIF3F, DPH1, UNC45A, SNU13, DHRS1, SH2D3A, ZCCHC17, ABHD17A, ABCB6, SUMO3, CD47, PRRC2A, URB2, RGL2, ZBTB1, SPACA6, XPNPEP3, SLC38A10, ETHE1, STAG3, DRG1, U2AF1, KCTD11, EFCC1, CTSC, GPD2, PIP5K1C, ARFGAP1, H2BC12, CPT1C, WBP2NL, TMEM220, GPALPP1, AMDHD2, CEP164, SYNGR2, ZNF783, HS3ST3B1, UBAP2, CIRBP, MAMSTR, ITPR3, KLHL35, ZNF837, WAC, SIPA1, MAP2K1, R3HDM4, CTSL, ENG, YPEL1, CCDC88C, UBALD1, TNFSF9, C8orf33, KDM2B, DTD2, CABYR, PLEKHF1, ZNF706, PCYT2, IRAK3, ZNF554, PLAU, GRB10, DSE, ITGAL, STX1B, SLC39A14, TNPO2, PC, CRIP1, PPT2, PLK1, ZNF786, STK40, SCNN1A, RCOR1, MED27, MEPCE, MKNK2, MED31, PRR3, RIF1, UCK1, TNIP2, SNX27, RPP25, PSAP, FNDC3A, HP1BP3, ZNF35, ZNF331, E2F7, WRAP73, TGIF2, PRSS33, RPS3A, P2RX6, CEP104, HACD4, ZDHHC20, ELL3, RUSC1, AMIGO3, AMPD3, TSPAN4, JOSD1, HSD17B1, TOMM7, FAM53A, MDM4, ZNF513, PIN1, MPDU1, PLEKHB1, PCGF3, HENMT1, BORCS5, EFEMP2, GET1, CHD9, CSTB, ZNF511, TMEM201, DAPK2, KLHDC2, TOMM40, SPATA6L, ADAMTS13, GPS1, ATF4, FERMT3, EMP3, KCNQ4, ATG9B, IMP4, RALBP1, NFYA, SPN, ABT1, PAICS, BAG6, PABPC4, ZBTB45, KLHL21, MPO, TIGD3, DNAJC10, HSF2, MSH5, ICAM5, CPNE3, CCDC39, PIERCE1, ZNF318, ADSS1, DISP2, PALB2, ZNF578, PLEKHH3, SND1, TRIM2, GPR135, MICB, RTEL1, IRF7, ZBTB12, ANKRD36B, SEL1L3, FAM50B, SPPL2A, ZNF559, BAX, MPRIP, LTBP3, ARL4A, EIF1AD, SLC26A6, SSBP3, ZNF138, VPS26B, DECR2, INA, CFAP20DC, KLHDC7B, ARPC1B, TMEM242, MAEA, BTG2, TMPRSS9, CTDNEP1, ERF, RNF157, ADK, PLK3, LYPD3, CLSTN1, ESRRA, TAF4, LIPE, SLC2A9, NHLRC4, AXIN1, SCYL2, UEVLD, CDIP1, FAM217B, RASA3, ZPBP2, VARS2, FIGNL1, NUP50, ANP32E, DHRS4L2, CCDC134, SRC, HLA-E, ZNF701, SOCS1, INPP5D, ZNF600, UPP1, SRP54, MFSD2A, NSA2, COPRS, FKBP1A, CHCT1, UBB, TMUB1, SRRT, ZBTB48, TMEM167B, HELZ2, RPL13, RPL39L, E2F6, CLIP4, MIER2, ASB7, DGKE, STXBP2, CNP, TMOD3, SYCE1L, AP3B2, KLF6, SPI1, TRPC4AP, AHRR, SLC22A5, GRIN2C, ZNF75A, RASSF1, CTDP1, LRRC73, SAMM50, C16orf86, PDIA3, C10orf88, PRDX1, RASL11B, TDG, CHLSN, MT1F, ATL3, ERICH1, APBB1IP, KDM6B, STX2, PHF13, WDR91, EEF2, PDXK, SPIDR, CHST2, PITX1, BTBD19, APOLD1, ZNF92, SENP5, ARF5, SAV1, NEURL1, SP2, KCTD1, TM7SF3, ANTKMT, B3GALT4, TGFB1I1, EHD3, FAHD1, PSIP1, TSPOAP1, SYNCRIP, KHSRP, SERINC4, PRDM7, ZFPM1, CRPPA, SPACA9, SIRT1, CYP2U1, PTPRCAP, SUPT7L, EIF2AK2, TMEM185B, RB1, BTBD6, MAP1LC3A, CAMK2G, LRTOMT, DEPDC5, PAOX, CHRNE, SPTBN1, NEFM, ZPBP, PPFIA3, PIK3R5, RAP1B, TRPS1, ATG2A, CPM, RUFY1, DPH7, CFL2, SNX18, PKD2L2, PTP4A2, CAPN2, DHX36, MLLT1, CBX4, NBPF3, RASGRP1, ATP5ME, PRKAG1, PDCD5, RNF8, NT5DC3, PLSCR3, DNMT3A, SAYSD1, ZNF549, ZNF875, LRRC23, DUSP1, CALCOCO2, FLOT1, CGREF1, TTBK1, AP2M1, NOM1, PSMD11, DTWD2, PYCR2, PTX4, VILL, RTL6, ZXDC, CHRAC1, ANKEF1, TRIAP1, FIP1L1, ARHGAP45, UBL5, ZNF354C, PDE6B, CORO1C, COQ8B, SHFL, SLC37A4, LYL1, XYLT2, SH2D4B, VPS45, FKBP8, CHADL, ADCY4, SENP2, ADAMTS10, MAP10, DPY19L4, S1PR4, CCDC126, MCRIP2, MSC, RNH1, RANBP1, GUSB, IRS2, TRAPPC9, RNF207, TSSK6, MANEA, H2AC13, NDUFS2, POLR1D, DPEP2, PNKD, SNTB1, ZNF132, SH3BP5, ZFR, SBNO2, NET1, TM2D3, C2orf69, ITM2B, CDK5R1, TXNRD1, TOX, SLFN11, WDR59, ST3GAL4, NOL11, PLEKHA8, CCDC83, ATAD3A, PYROXD1, CYB5A, ITGB4, KLF16, RAMAC, CNOT7, CCDC88B, ZNF839, SEL1L, PCID2, SNN, BTG3, DDX41, MSANTD4, SNRPN, RALGAPA2, HYAL2, DYNLT4, OR2L13, CCNI2, ZNF665, MAP2K2, CBY3, HDAC4, HHEX, SCAMP5, ZNF470, OAZ1, NEK2, LIN7B, MYOM2, ZNF83, VIM, HSPA14, CYTH2, ANKMY1, SLC25A33, HOXA4, CCDC124, RASD2, CORO6, TJP2, TLR5, TSPAN3, ZNF487, ATF7IP, RPS28, TMEM121, CNPY3, FRAT1, PLCG2, EML3, FZD6, ARHGDIA, NR1D2, MGMT, MBP, COL23A1, CYREN, PPDPF, RNF13, ESPN, ZNF77, STIM2, RSU1, PNPLA7, H3C6, SGCE, PCGF6, IL17C, CCDC159, LTB, TROAP, FLVCR1, ARF6, REC8, F12, PPIF, NAPSA, AP3S1, TNRC18, ITGB7, CAPN10, NKAPL, FEM1A, GFI1, SDHA, FIGNL2, SNX21

Column: oncotarget-08-61917-s003.xlsx-Sheet1-Unnamed_4
Caption: genes are significantly codified genes related to the catalytic activity (P=0.039: Figure 5 and **Supplementary Table 2**)
Genes (9): MRPS18A, HAGHL, ZFAND2A, TP53INP2, SSH2, CHPF, RTF1, ECHS1, ZNF761

Column: oncotarget-08-61917-s003.xlsx-Sheet1-Unnamed_5
Caption: genes are significantly codified genes related to the catalytic activity (P=0.039: Figure 5 and **Supplementary Table 2**)
Genes (160): ZNF614, TWSG1, CLCN7, CTPS1, DYNC1LI1, MOSPD3, PPM1F, CHST12, TM9SF1, KCNK12, MYEF2, MCF2L2, SERPINE2, KRCC1, ST8SIA1, ITCH, SWI5, HAX1, TEX30, RRAGD, AFG3L2, ZNF7, WNT1, FAM184A, BCKDK, NFE2L1, TGIF1, UBE2E2, MRPS21, ARFGAP3, ZDBF2, ALG10B, COX5A, AGTRAP, MRC2, LRRC34, CHST11, KCNG3, DHH, ST8SIA4, PLXNC1, ROPN1L, ELMO1, HERC5, ETV1, SLCO4C1, WDR17, FAM8A1, FBRSL1, KIF1B, SEMA4F, SPRY4, CBX7, ITGA4, NKTR, ATP2B4, ZNF304, BCAT1, XKR6, CCDC106, PLEKHA2, PHF19, BEST4, PREX1, ZNF880, ALG10, METTL27, FHL3, CCDC61, WHAMM, HPCAL1, ZNF569, KEAP1, CDKN2D, CELSR2, ZNF629, PRKCH, FLII, TOX2, DMC1, SPOP, TMED2, PTPN9, TRIM61, OXCT1, PPP1R3B, CHST10, HIGD1A, DVL2, GRK7, ZNF681, ACTB, RAD52, GLOD4, ZNF793, WIPF1, ANKRD18A, SLC43A3, GRPEL1, FGF14, UHRF2, TMSB10, PPP1R16B, ZNF461, SYT5, ASAH2B, RRP15, CAMK4, NUP210, DENND4A, ZNF274, STBD1, PRKCB, SYNE1, FCRLB, ANKRD13B, PPIA, SPOCK2, PPP2CB, KIF6, NAT14, BMS1, MAK16, ANK1, PARVB, ZNF570, PCDH9, ELOVL5, TTYH2, JAM2, BNIP3, TRPC1, EDARADD, WDR35, UTP11, HIBADH, JDP2, KATNBL1, DNAJC15, VWDE, RECK, SRSF9, SYNPO, SFMBT2, ELOVL4, SLC8A3, PROCA1, TBC1D2, A1BG, FAM78A, FAM120B, KIF3C, KHDC1, CD46, TLR2, KIF17, SLC37A2, RASGRP2, KRABD3, SUGCT

Column: oncotarget-08-61917-s003.xlsx-Sheet1-Unnamed_6
Caption: genes are significantly codified genes related to the catalytic activity (P=0.039: Figure 5 and **Supplementary Table 2**)
Genes (29): MICU2, EID3, CCND1, SEMA4B, LY75, PCBP1, SNX4, PTK2B, COL9A2, APOA1, TRAM2, SIAH2, HMGA1, TNFRSF10A, ICAM1, SCAP, ZFP62, SLC7A5, PACS1, ZNF432, BSCL2, MTHFD1L, RESF1, KHNYN, WDR90, RASGEF1B, TNFRSF1B, PTEN, LTBP4
